Paper: PMC12270160
Gene lists read by software from the paper's tables and supplementary files (Rummagene). Names were converted to human gene symbols, whatever the organism studied; row order is not kept.

Column: pone.0328623.s002.docx-0-Gene_Name
Genes (10): COX7A2, DNAJC12, EPPK1, MAL2, MMP13, NQO1, PTX3, RHOC, RHOQ, ROMO1
